Paper: PMC7461853
Source: Rummagene, which extracts columns of genes from supplementary tables. Genes are given as human symbols even where the study used another organism, and not in the table's order.

Column: fmolb-07-00199.nxml--Gene_names
Caption: were set up. The sequences of all primers used for qRT-PCR were listed in **Table 2**  The primer sequencesGRP78EDEM1P58IPKCHOPIRE1NF-κBIKKBTNFαTGFβ1MMP2TIMP1GAPDH
Genes (10): CMC1, GCLC, GUK1, IDH3G, PFKFB3, SCAMP3, SLURP1, TMC5, UBE2H, ZFC3H1

Column: fmolb-07-00199.nxml--Gene_names_1
Caption: were set up. The sequences of all primers used for qRT-PCR were listed in **Table 2**  The primer sequencesGRP78EDEM1P58IPKCHOPIRE1NF-κBIKKBTNFαTGFβ1MMP2TIMP1GAPDH
Genes (8): DDIT3, EDEM1, ERN1, GAPDH, HSPA5, IKBKB, MMP2, TIMP1
